Source: Rummagene, which extracts columns of genes from supplementary tables. Genes are given as human symbols even where the study used another organism, and not in the table's order.

Genes (7): IRF1, SPESP1, FLT3LG, NAA50, DYNLL1, MME, SRL
Column: peerj-05-3689-s004.docx-0-Unnamed_0; peerj-05-3689-s005.docx-0-Unnamed_0
Caption: = 0.001, Fig. 3. Pairwise comparisons revealed significant differences among lipids of some populations (**Table S3**)  PERMANOVA pairwise comparisons of lipid profiles across populations  Click here for additional data file

Paper: PMC5563446
